Paper: PMC11648951
Gene lists read by software from the paper's tables and supplementary files (Rummagene). Names were converted to human gene symbols, whatever the organism studied; row order is not kept.

Column: jem_20241413_tables3.xlsx-Sheet1-Unnamed_1
Genes (32): AIRE, ATG4A, BCL11B, C1R, CFB, CFP, CHD7, CXCR2, CYBB, IFIH1, IFNGR1, IKBKB, IL12RB1, IRF3, JAK1, KDM6A, KMT2A, MECOM, NBAS, NFKBIA, NLRP1, NLRP12, OAS1, PIK3R1, PLCG2, POLR3C, RANBP2, SH3KBP1, TBX1, TNFRSF13B, TOP2B, TYK2
